Gene lists read by software from the paper's tables and supplementary files (Rummagene). Names were converted to human gene symbols, whatever the organism studied; row order is not kept.

Genes (968): AADACL3 ABCE1 ABHD11 ACD ACO1 ACSM1 ACTC1 ACTN1 ADGRL4 ADPRS AFF4 AGAP4 AGER AGPS AHCTF1 AHCYL1 AJUBA AKNA ALKBH1 ALKBH5 AMBRA1 ANO4 ANXA7 AP1S1 AP4S1 APOBEC3B APOC2 ARCN1 ARF5 ARID3C ARIH1 ARL14EP ARMCX6 ARMH3 ARPC5L ART1 ASB11 ASB7 ASCC3 ASF1B ASH2L ASPHD1 ATAD2B ATF4 ATF7IP2 ATG10 ATG12 ATG13 ATG14 ATG16L1 ATG16L2 ATG2A ATG2B ATG3 ATG4A ATG4B ATG4C ATG4D ATG5 ATG7 ATG9A ATG9B ATL1 ATP2B1 ATP2C2 ATP5MF-PTCD1 ATP6AP2 ATP6V0A4 ATP6V0C ATP6V1D ATP6V1F ATPAF2 ATXN2L BASP1 BBS1 BCAP29 BCAS2 BECN1 BEX1 BLVRA BNIP3 BOD1L1 BRI3 BTN2A1 C22orf15 C8A C9orf40 C9orf78 CACNG8 CALR CAMSAP3 CAPN2 CAPRIN1 CARHSP1 CARS1 CASD1 CASTOR1 CATSPERD CBLL1 CBS CBX8 CCAR1 CCDC137 CCDC149 CCDC157 CCDC174 CCDC34 CCDC71L CCDC9 CCL24 CCL25 CCNDBP1 CCNQ CCT2 CCT3 CCT4 CCT5 CCT6A CCT7 CCT8 CCT8L2 CD163 CD82 CDC16 CDC42BPB CDCA3 CDH7 CDK11A CDK12 CDKN2AIP CDRT15 CDRT15L2 CDS2 CDV3 CDX2 CELF1 CEP126 CEP152 CEP20 CEP41 CEP89 CFAP184 CFP CHAF1A CHCHD1 CHCHD2 CHKB CHMP1A CHMP1B CHMP2A CHMP2B CHMP3 CHMP4A CHMP4B CHMP4C CHMP5 CHMP6 CHMP7 CIAO2B CIDEA CIPC CLDN11 CLDN15 CLP1 CMTM7 CNEP1R1 CNN2 CNPY3 COG7 COL4A5 COL8A2 COMMD7 COPG2 COPS2 COPS3 COPS5 COPS9 COX5A CPA2 CPAP CPED1 CPSF2 CPSF3 CPSF4 CPSF6 CRACD CREB3L2 CREG1 CRYBB2 CRYBB3 CSNK1A1 CSNK2A2 CSNK2B CST5 CST8 CSTF2 CXXC1 CYB5D1 DBR1 DBX1 DCAF1 DCAF5 DDHD1 DDIT4 DDO DENND5B DERL1 DERL2 DHX15 DHX29 DIDO1 DIS3 DIS3L DNAAF3 DNAH1 DNAJA1 DNAJB14 DNAJC4 DNAJC8 DNALI1 DNTTIP1 DPYSL5 DUOX2 DYNLRB1 EEF2 EGLN2 EHMT1 EHMT2 EIF1B EIF2B2 EIF3D EIF4A1 EIF4A3 EIF4G2 ELL2 ELOA ELOB EMID1 ENAM ENOSF1 ENTREP1 EPCAM EPG5 ERH ESS2 ESYT2 ETF1 ETS2 EWSR1 EXOSC10 EXOSC7 EXTL2 FAM133A FAM133B FAM185A FAM20A FAM25C FAM25G FAM50B FAM86B1 FAM86B2 FARSB FCGRT FDCSP FIGLA FIP1L1 FMC1 FMR1 FNTB FOXI1 FOXK1 FOXM1 FOXRED2 FRG2 FRG2B FUS FUT1 FXR1 G3BP1 GABARAP GABARAPL1 GABARAPL2 GALK1 GAMT GARIN4 GC GCNT7 GCSH GDF7 GDPD4 GFRA3 GGT6 GINS4 GJA3 GJC3 GKN2 GLI4 GLMP GNAI1 GOLGA6L1 GOLGA6L22 GOLGA6L6 GOLIM4 GPATCH1 GPC2 GPHRA GPHRB GPIHBP1 GPN1 GPS1 GRAMD2A GRM7 GSDMA GTSF1L H2AC18 H2AC19 H4C11 H4C12 HARS1 HAS1 HAUS3 HBEGF HDDC3 HECA HEY1 HGS HINT1 HIRIP3 HJURP HMGN1 HNRNPK HNRNPL HNRNPM HPS1 HS6ST2 HS6ST3 HSF1 HSPA5 HSPE1 HUWE1 IK IL18BP IL27RA IMMP2L IMP3 ING3 IPO13 IQCC IST1 IZUMO2 JUNB KANK4 KCND2 KCTD13 KDM1A KEAP1 KIAA1549 KIN KIRREL2 KLHDC10 KLHL24 KLLN KPNB1 KRT85 KRTAP5-1 KRTAP5-10 KRTAP5-2 KRTAP9-1 KRTAP9-4 KRTCAP2 L3MBTL2 LAMB4 LAMTOR4 LCE1C LCE1E LCE2A LCE3D LCE3E LDLRAD2 LHX1 LIMS3 LIMS4 LMCD1 LNP1 LRPPRC LRRC19 LRRC41 LRRC71 LRRC75B LSM12 LSMEM1 LTO1 LUC7L3 MAGED2 MAGEF1 MANF MAP1LC3A MAP1LC3B MAP1LC3B2 MAP1LC3C MAP2K2 MAP2K3 MAPK14 MARVELD3 MAS1 MB21D2 MCM3 MCRS1 MDH1 MDH2 MED11 MED14 MED16 MED18 MED19 MED21 MED24 MED25 MED26 MED30 MET METTL25B METTL27 MICALL2 MIDN MMGT1 MOCS3 MOGAT3 MON2 MORC2 MPHOSPH8 MPZL3 MSRB1 MT1E MTCH1 MTIF3 MTMR12 MTMR6 MTPN MTRFR MTUS2 MUC3A MUL1 MVB12A MVB12B MYDGF MYOC MYRFL MYZAP N4BP1 NACA NAPEPLD NBPF11 NCBP1 NCBP2 NCOA7 NDC80 NDUFA6 NDUFB4 NDUFB9 NDUFC2 NDUFC2-KCTD14 NELFA NELFB NEXMIF NHLRC2 NHSL3 NKAP NKX2-2 NKX2-5 NLRP4 NOC2L NPIPA1 NPIPA2 NPIPA3 NPIPB15 NPIPB5 NPTX2 NPW NPY2R NR1D1 NRBF2 NRDE2 NRTN NSL1 NSUN5 NTF4 NUBPL NUDCD2 NUDT3 NUP133 NUP153 NUP155 NUP160 NUP50 NUP54 NUP58 NUP88 NUTM1 NUTM2G NXF1 NXPE2 NXPE4 NXT1 NYAP1 OAS1 ODAD1 ODAM ODF4 OR10A4 OR13H1 OR1F1 OR2AE1 OR51E2 OR51G1 OR51Q1 OR52D1 OR52J3 OR5C1 OR6C6 OR6K2 OR6X1 OR7D2 ORC6 OS9 OSBPL2 OTOP2 PAGE2 PAGE2B PALMD PCBD2 PCCB PCDHAC1 PCDHGB6 PCF11 PCID2 PCNA PCOLCE PDAP1 PDCD6IP PDE4DIP PDGFB PDGFD PDPN PEX1 PGAP4 PHF23 PHF5A PHKG1 PHLDB1 PIK3C3 PIK3R4 PIN1 PISD PLBD2 PLD6 PLK1 PLSCR5 PLXDC1 PNISR PNPLA8 PODXL POLQ POLR1F POLR2J POLR2J2 POLR2J3 POLR2L POLR3GL POMGNT1 POMZP3 PON2 POP1 POP7 POU2AF3 POU2F1 PPHLN1 PPIAL4A PPIAL4C PPIAL4D PPIAL4G PPIL2 PPL PPM1A PPM1G PPP1R1A PPP1R35 PPT2 PRCP PRDM4 PRDX2 PRELID3B PRKAB1 PRKAR2B PRKCG PRKRIP1 PRODH2 PROK1 PRPF38A PRRG4 PRRT1 PRRT4 PRSS37 PSAT1 PSD4 PSMB7 PSMC1 PSMD6 PTAR1 PTBP1 PTCD1 PTH2 PTPRQ RAB42 RAB5C RABEPK RABGEF1 RABIF RACK1 RAN RAP2C RARA RASSF4 RB1CC1 RBBP4 RBBP6 RBM14 RBM14-RBM4 RBM17 RBM48 RBM7 RDH12 RELT RESF1 RETREG2 RGMA RGS9BP RHBDF2 RHOT2 RILPL2 RMP64 RNASEK RND2 RNF103-CHMP3 RNF133 RNGTT RNMT ROM1 ROMO1 RPA2 RPAP1 RPAP2 RPL10 RPL10A RPL12 RPL13 RPL14 RPL17 RPL17-C18orf32 RPL18 RPL18A RPL24 RPL26 RPL27 RPL27A RPL3 RPL30 RPL31 RPL32 RPL34 RPL35 RPL35A RPL36 RPL37 RPL38 RPL4 RPL6 RPL7 RPL9 RPLP2 RPP25 RPRD1B RPRD2 RPS10 RPS10-NUDT3 RPS11 RPS13 RPS15A RPS16 RPS18 RPS19 RPS21 RPS25 RPS29 RPS3 RPS3A RPS4X RPS6 RPS7 RPS8 RPS9 RPSA RRN3 RRP15 RSBN1 RSL24D1 RUMY1 RUMY2 RUMY4 RXYLT1 SAE1 SAMD15 SAP30BP SCFD2 SCIMP SCNM1 SDC4 SDHAF1 SEC13 SEC14L1 SEC14L5 SEC61B SEC61G SECISBP2 SEL1L SELENOH SELENOS SEM1 SERPINA1 SETX SF1 SFPQ SFSWAP SGCG SH2D7 SIAH3 SIDT1 SIGLEC10 SIGLEC5 SIRT2 SLC12A9 SLC15A3 SLC16A13 SLC22A11 SLC25A13 SLC25A19 SLC30A1 SLC35B1 SLC35G2 SLC38A12 SLC38A2 SLC38A6 SLC66A1 SLC6A4 SLC9A1 SLF2 SLU7 SMAD2 SMARCD1 SMCO4 SMKR1 SMU1 SMUG1 SNCG SND1 SNF8 SNIP1 SNRNP40 SNRPD3 SOX18 SOX2 SOX9 SPACDR SPDYE2 SPDYE2B SPRED1 SPTB SPZ1 SRP19 SRP54 SRP9 SRPK1 SRPRA SRSF2 SRSF3 SS18L2 SSBP4 SSH3 SSU72 STAM STAM2 STARD8 STRAP STX1A SULT1C4 SUMO2 SUPT5H SUPT7L SUSD3 SYCE2 SYF2 SYMPK SYNJ2 SYPL1 TADA1 TADA3 TAF1 TAF3 TAF7 TARDBP TAS2R38 TASOR TBC1D3 TBC1D3B TBC1D3C TBC1D3F TBC1D3H TBCCD1 TBPL2 TCP1 TCTN2 TEKTL1 TELO2 TESPA1 TFE3 TFEB TFR2 TGIF2-RAB5IF THAP11 THAP8 THOC1 THOC2 THUMPD2 THYN1 TIAL1 TMED10 TMED2 TMEM126B TMEM140 TMEM151A TMEM168 TMEM219 TMEM35A TMEM42 TMEM44 TMEM52 TMEM87B TMLHE TMSB10 TNFAIP8L2-SCNM1 TNIP3 TNS3 TOMM20L TOMM40 TP53TG3 TP53TG3B TP53TG3C TP53TG3D TPBGL TPH1 TPT1 TRAM1 TRAPPC14 TRIM28 TRIM44 TRMT112 TRMT44 TSG101 TSPAN3 TSPAN31 TSPYL1 TTC14 TUBGCP3 TXNL4A UBA1 UBAC2 UBAP1 UBAP1L UBE2D1 UBE2I UBE2L3 UBE3D UBE4B UBFD1 UBN2 UBQLN4 UBR3 UFL1 ULK1 ULK2 UPK3BL1 URM1 USO1 USP1 USP31 USP39 USP54 UTP20 UVRAG VARS1 VASH1 VCL VCP VGF VIL1 VPS25 VPS28 VPS36 VPS37A VPS37B VPS37C VPS37D VPS4A VPS4B VTA1 WAPL WARS2 WDR33 WDR45 WDR45B WDR82 WIPI1 WIPI2 WNT16 WNT9A WTAP WTIP XPO6 YAE1 YAP1 YIPF2 YY2 ZAN ZC3H12C ZC3HAV1 ZC3HC1 ZCCHC13 ZFAT ZFP36L1 ZFP36L2 ZKSCAN5 ZNF135 ZNF142 ZNF200 ZNF219 ZNF251 ZNF311 ZNF394 ZNF416 ZNF445 ZNF530 ZNF543 ZNF644 ZNF695 ZNF787 ZNF875 ZNG1A ZNG1E ZNG1F ZNHIT2 ZNRD2 ZP3 ZSCAN25 ZSCAN5B ZSWIM8 ZW10 ZWINT ZYX
Column: mmc2.xlsx-Library_versus_unsorted-symbol; mmc2.xlsx-Unsorted_versus_library-symbol; mmc2.xlsx-GFP_high_versus_low-symbol; mmc2.xlsx-GFP_low_versus_high-symbol

Paper: PMC11053228
